Paper: PMC4992630
Source: Rummagene, which extracts columns of genes from supplementary tables. Genes are given as human symbols even where the study used another organism, and not in the table's order.

Column: v1.xml-Table_3-Biomarker
Genes (5): VEGFA, BCR, CRP, IL6, CXCL10
